Paper: PMC8477010 (part 7 of 7)
Gene lists read by software from the paper's tables and supplementary files (Rummagene). Names were converted to human gene symbols, whatever the organism studied; row order is not kept.

Column: Table_7.XLSX-C5_BP_-_Up-Unnamed_12
Genes (477): AAR2, ACIN1, ADAR, ADARB1, ADARB2, AFF2, AHCYL1, AKAP8L, ALKBH5, ALYREF, APOBEC1, APP, AQR, ARB2A, ARL6IP4, ARNT, ATF4, ATM, AURKAIP1, BARD1, BCAS2, BRDT, BUD13, BUD31, C1QBP, C5AR1, C9orf78, CACTIN, CASC3, CCAR1, CCAR2, CCNB1, CCNH, CCNT1, CD2BP2, CDC40, CDC5L, CDC73, CDK11B, CDK12, CDK13, CDK7, CDK9, CEBPG, CELF1, CELF2, CELF3, CELF4, CELF5, CELF6, CHERP, CHTOP, CIRBP, CIRSR, CLASRP, CLNS1A, CLP1, CMTR1, CMTR2, CNOT6L, CPEB1, CPEB3, CPSF1, CPSF2, CPSF3, CPSF4, CPSF4L, CPSF6, CPSF7, CRNKL1, CSDC2, CSTF1, CSTF2, CSTF2T, CSTF3, CTNNBL1, CTR9, CWC15, CWC22, CWC25, CWC27, DAZAP1, DBR1, DCP2, DCPS, DDIT3, DDX1, DDX17, DDX20, DDX23, DDX39A, DDX39B, DDX41, DDX42, DDX46, DDX47, DDX5, DHX15, DHX16, DHX35, DHX36, DHX38, DHX40, DHX8, DHX9, DNAJC8, DYRK1A, ECD, EFTUD2, EIF4A3, ELAVL1, ELAVL2, ELAVL4, ERCC2, ERCC3, ERN1, ERN2, EXOSC10, EXOSC4, FASTKD4, FASTKD5, FIP1L1, FLNA, FMR1, FRG1, FUS, GCFC2, GEMIN2, GEMIN4, GEMIN5, GEMIN6, GEMIN7, GEMIN8, GPATCH1, GPKOW, GRSF1, GTF2F1, GTF2F2, GTF2H1, GTF2H3, GTF2H4, GTF2H5, HABP4, HIF1A, HIPK3, HNRNPA0, HNRNPA1, HNRNPA2B1, HNRNPA3, HNRNPC, HNRNPD, HNRNPF, HNRNPH1, HNRNPH2, HNRNPH3, HNRNPK, HNRNPL, HNRNPLL, HNRNPM, HNRNPR, HNRNPU, HNRNPUL1, HSF1, HSPA8, HTATSF1, IK, IWS1, JMJD6, KDM1A, KHDRBS1, KHDRBS2, KHDRBS3, KHSRP, KIN, LEO1, LGALS3, LMO2, LSM1, LSM10, LSM11, LSM2, LSM3, LSM4, LSM5, LSM6, LSM7, LSM8, LUC7L, LUC7L2, LUC7L3, MAGOH, MAGOHB, MBNL1, MBNL2, MED1, METTL14, METTL16, METTL3, MFAP1, MNAT1, MTPAP, MTREX, NCBP1, NCBP2, NCBP3, NELFE, NOCT, NONO, NOVA1, NOVA2, NSRP1, NUDT21, NUP98, PABPC1, PABPC1L, PABPN1, PAF1, PAN2, PAN3, PAPOLA, PAPOLG, PCBP1, PCBP2, PCBP3, PCF11, PDCD11, PDCD7, PDE12, PHF5A, PHRF1, PLRG1, PNN, PNPT1, POLDIP3, POLR2A, POLR2B, POLR2C, POLR2D, POLR2E, POLR2F, POLR2G, POLR2H, POLR2I, POLR2J, POLR2K, POLR2L, PPARD, PPARGC1A, PPIE, PPIH, PPIL1, PPIL3, PPP1R8, PPP4R2, PPWD1, PQBP1, PRCC, PRDX6, PRKACA, PRMT5, PRMT7, PRMT9, PRP4K, PRPF18, PRPF19, PRPF3, PRPF31, PRPF38A, PRPF38B, PRPF39, PRPF4, PRPF40A, PRPF40B, PRPF6, PRPF8, PSIP1, PTBP1, PTBP2, PTBP3, PTCD2, PUF60, QKI, RALY, RBBP6, RBFOX1, RBFOX2, RBFOX3, RBM10, RBM11, RBM15, RBM15B, RBM17, RBM19, RBM20, RBM22, RBM24, RBM25, RBM26, RBM27, RBM28, RBM3, RBM38, RBM39, RBM4, RBM41, RBM42, RBM4B, RBM5, RBM7, RBM8A, RBMX, RBMX2, RBPMS, RBPMS2, REST, RNASEL, RNF113A, RNF20, RNF40, RNGTT, RNMT, RNPC3, RNPS1, RPRD1A, RPRD1B, RPRD2, RPUSD3, RRP1B, RSRC1, SAFB, SAFB2, SAP18, SARNP, SART1, SART3, SCAF1, SCAF11, SCAF8, SCNM1, SETX, SF1, SF3A1, SF3A2, SF3A3, SF3B1, SF3B2, SF3B3, SF3B4, SF3B5, SF3B6, SFPQ, SFSWAP, SLBP, SLTM, SLU7, SMN2, SMNDC1, SMU1, SNRNP200, SNRNP25, SNRNP27, SNRNP35, SNRNP40, SNRNP48, SNRNP70, SNRPA, SNRPA1, SNRPB, SNRPB2, SNRPC, SNRPD1, SNRPD2, SNRPD3, SNRPE, SNRPF, SNRPG, SNRPN, SNUPN, SNW1, SON, SOX17, SOX18, SREBF1, SREK1, SREK1IP1, SRF, SRPK1, SRPK2, SRPK3, SRRM1, SRRM2, SRRM4, SRRT, SRSF1, SRSF10, SRSF11, SRSF12, SRSF2, SRSF3, SRSF4, SRSF5, SRSF6, SRSF7, SRSF9, SSB, SSU72, STAT3, STRAP, SUGP2, SUPT5H, SUPT6H, SYF2, SYMPK, SYNCRIP, TARDBP, TFCP2, TFIP11, TGS1, THOC1, THOC2, THOC3, THOC5, THOC6, THOC7, THRAP3, TIA1, TP53, TRA2A, TRA2B, TRUB2, TSEN15, TSEN2, TSEN34, TSEN54, TTF2, TUT1, TXNL4A, TXNL4B, U2AF1, U2AF1L4, U2AF2, U2SURP, UBL5, UPF1, UPF3B, USP39, USP4, USP49, WBP11, WBP4, WDR33, WDR77, WDR83, WTAP, XAB2, XRN1, XRN2, YBX1, YTHDC1, ZBTB1, ZBTB7A, ZC3H10, ZC3H11A, ZC3H13, ZC3H14, ZC3H3, ZCCHC8, ZCRB1, ZFP36L1, ZMAT2, ZMAT5, ZNF326, ZNF473, ZNF830, ZPR1, ZRANB2, ZRSR2

Column: Table_7.XLSX-C5_BP_-_Down-Unnamed_6
Genes (125): ABCD1, ACTN3, ATP5F1A, ATP5F1B, ATP5F1C, ATP5F1D, ATP5F1E, ATP5MC1, ATP5MC2, ATP5MC3, ATP5ME, ATP5MF, ATP5MG, ATP5PD, ATP5PF, ATP5PO, ATP7A, BID, CCNB1, CDK1, CHCHD10, COA6, COQ9, COX10, COX15, COX4I1, COX5A, COX5B, COX6A1, COX6A2, COX6B1, COX6C, COX7A2, COX7A2L, COX7B, COX7C, COX8A, COXFA4, CYC1, CYCS, DLD, DNAJC15, DNAJC30, FXN, MECP2, MLXIPL, MSH2, MT-ATP6, MT-ATP8, MT-CO1, MT-CO2, MT-CO3, MT-CYB, MT-ND1, MT-ND2, MT-ND3, MT-ND4, MT-ND4L, MT-ND5, MT-ND6, NDUFA1, NDUFA10, NDUFA11, NDUFA12, NDUFA13, NDUFA2, NDUFA3, NDUFA5, NDUFA6, NDUFA7, NDUFA8, NDUFA9, NDUFAB1, NDUFAF1, NDUFB10, NDUFB11, NDUFB2, NDUFB3, NDUFB4, NDUFB5, NDUFB6, NDUFB7, NDUFB8, NDUFB9, NDUFC1, NDUFC2, NDUFS1, NDUFS2, NDUFS3, NDUFS4, NDUFS5, NDUFS6, NDUFS7, NDUFS8, NDUFV1, NDUFV2, NDUFV3, PARK7, PDE12, PGK1, PINK1, PPIF, RHOA, SDHA, SDHAF2, SDHC, SDHD, SHMT2, SLC25A23, SLC25A33, SNCA, STOML2, SURF1, TEFM, UQCC2, UQCC3, UQCR10, UQCR11, UQCRB, UQCRC1, UQCRC2, UQCRFS1, UQCRHL, UQCRQ, VCP

Column: Table_7.XLSX-C5_BP_-_Down-Unnamed_12
Genes (67): ADCY1, ADCY2, ADCY3, ADCY4, ADCY5, ADCY6, ADCY7, ADCY8, ADCY9, ADORA1, ADRA2A, AKAP12, AKAP5, CASR, CHRM1, CHRM2, CHRM3, CHRM4, CHRM5, CORT, DRD2, DRD3, EDN1, EDNRA, FLNA, GABBR1, GNAI1, GNAI2, GNAI3, GNAL, GNAZ, GPR176, GPR37, GPR37L1, GRIK3, GRM2, GRM3, GRM4, GRM7, GRM8, HRH3, HTR1A, HTR1B, HTR1D, HTR1F, HTR5A, LPAR1, MCHR1, NPR3, NPY1R, NPY2R, OPRD1, OPRK1, OPRL1, OPRM1, P2RY1, P2RY12, PALM, PDE2A, PRMT5, PSAP, RGS2, RIC8A, RXFP2, S1PR1, S1PR3, SSTR2

Column: Table_7.XLSX-C5_MF_-_Up-Unnamed_6
Genes (427): ACTB, ACTL6A, ACTN4, ADNP, AJUBA, ANKRD17, APBB1, APEX1, APTX, AR, ARID1A, ARID3A, ARX, ASCL1, ASF1A, ASH1L, ASH2L, ASXL1, ASXL2, ASXL3, ATAD2, ATAD2B, ATF2, ATF5, ATRX, AUTS2, BAHCC1, BAHD1, BAP1, BARX2, BCAS3, BCL6, BEND6, BRD2, BRD3, BRD4, CABIN1, CALCOCO1, CAMTA2, CBX1, CBX2, CBX4, CBX5, CCNT1, CCNT2, CDC45, CDK1, CDK9, CDT1, CDYL, CEBPB, CENPA, CENPB, CENPF, CHAF1A, CHD4, CHD7, CHD8, CIC, CITED1, CITED2, CKS2, CLOCK, CRAMP1, CREB3L1, CREBBP, CRTC2, CSNK2B, CTBP2, CTCF, CTNNB1, DDX1, DDX11, DDX5, DHX30, DHX9, DLX1, DLX2, DNAJC2, DNMT1, DNMT3A, DNMT3B, DNTTIP1, E2F4, EBF2, EED, EGFR, EGR1, EGR2, EHMT2, ELK1, ELK4, ENY2, EOMES, EP300, EP400, EPOP, ERCC6, ESR1, EZH1, EZH2, FAAP24, FANCM, FEZF2, FLI1, FMR1, FOS, FOSL2, FOXC1, FOXC2, FOXO1, FOXO3, FOXO4, FUS, GABPA, GATA2, GATAD2B, GLI1, GLI2, GLI3, GMNC, GMNN, GPER1, GRHL1, GRHL3, GRWD1, GTF2B, GTF2F1, GTF2H1, H1-0, H3-3A, H3-3B, HCFC1, HDAC1, HDAC2, HDAC3, HDAC4, HDAC5, HDAC7, HES5, HINFP, HIRA, HMGA1, HMGN1, HMGN2, HMGN3, HMGN5, HNRNPC, HNRNPD, HNRNPU, HP1BP3, HR, HSF1, IFT74, ING2, ING5, INSM1, ISL1, JARID2, JDP2, JMJD1C, JUN, KAT2A, KAT2B, KDM1A, KDM3A, KDM3B, KDM4C, KDM4D, KDM5A, KDM6A, KDM6B, KDM8, KLF4, KLHDC3, L3MBTL1, LDB1, LEF1, LHX2, LRWD1, MAPK15, MBD2, MBD3, MBD5, MBD6, MCM8, MCM9, MCMBP, MED1, MED12, MEF2A, MEF2C, MEIS1, MEIS3, MEN1, MITF, MLH1, MLH3, MLLT10, MLLT3, MLLT6, MNT, MORC2, MORF4L1, MPHOSPH8, MRNIP, MSH2, MSH6, MSL1, MTA1, MTA2, MTA3, MTF2, NAP1L2, NAP1L4, NCAPD2, NCAPD3, NCAPH, NCAPH2, NCOA1, NCOA2, NCOA5, NCOA6, NCOR1, NCOR2, NELFE, NEUROD1, NFAT5, NFATC1, NFATC2, NFATC3, NFATC4, NFE2L1, NFIA, NFKB1, NIPBL, NKAP, NKX2-2, NOC2L, NOC3L, NONO, NOTCH1, NPM1, NPM3, NSD1, NUCKS1, NUDT21, NUP62, NUP98, NUPR1, OVOL2, PAF1, PATZ1, PAX6, PBRM1, PBX2, PCGF1, PCGF2, PCNA, PELP1, PHF1, PHF13, PHF19, PHF21A, PHF23, PHF8, PKN1, POLA1, POLD1, POLE, POLG, POLQ, POLR1A, POLR2A, POLR2B, POLR3A, POLR3D, POU4F1, PPARG, PPARGC1A, PRDM1, PRDM11, PRDM12, PRDM15, PRDM2, PRDM4, PRDM5, PRDM9, PRIMPOL, PRKAA1, PRKAA2, PRKCB, PRMT6, PWWP2A, PYGO2, RAD17, RAD21, RAD51, RAN, RARA, RBBP4, RBL1, RBL2, RBMX, RBPJ, RBPJL, RCC1, REC8, REL, RELA, RELB, RERE, REST, RING1, RIT2, RNF168, RNF169, RNF2, RNF20, RNF4, RNF8, RUNX2, RUVBL2, RXRA, SAFB, SAP30L, SATB1, SATB2, SETD7, SETDB1, SFPQ, SHMT2, SIN3A, SIN3B, SIRT2, SIRT7, SKIL, SLC30A9, SMAD2, SMAD3, SMAD4, SMAD6, SMARCA1, SMARCA2, SMARCA4, SMARCA5, SMARCB1, SMARCC1, SMARCC2, SMARCD1, SMARCD2, SMARCD3, SMARCE1, SMC1A, SMC3, SOX10, SOX9, SP3, SREBF1, SRF, SSBP1, SSRP1, STAG1, STAG2, STAG3, STAT1, STAT3, STAT5B, SUPT16H, SUPT5H, SUPT6H, SUV39H1, SUZ12, SVEP1, TADA2A, TADA2B, TAF2, TAL1, TCF7L1, TCF7L2, TDRD3, TFAM, TFAP2B, THRA, THRB, TLE4, TNRC18, TOP1, TOP2A, TOP2B, TOX3, TP53, TP63, TPR, TRIM24, TRIM28, TRIM37, TRIM66, TSHZ1, TSHZ2, TSHZ3, TTC5, TTF1, UBE2T, UBTF, UHRF1, UPF1, URI1, USP3, USP51, UTY, UXT, VRK1, WAC, WBP2, WDHD1, WDR13, WDR82, WRN, YAP1, ZEB1, ZIC2, ZKSCAN3, ZNF274, ZNF354B, ZNF711, ZNHIT1

Column: Table_7.XLSX-C5_MF_-_Up-Unnamed_12
Genes (445): ACTB, ACTL6A, ACTN4, ADNP, AIRE, AJUBA, ANKRD17, APBB1, APEX1, APTX, AR, ARID1A, ARID3A, ARX, ASCL1, ASF1A, ASH1L, ASH2L, ASXL1, ASXL2, ASXL3, ATAD2, ATAD2B, ATF2, ATF5, ATRX, AUTS2, BAHCC1, BAHD1, BAP1, BARX2, BCAS3, BCL6, BEND6, BRD2, BRD3, BRD4, CABIN1, CALCOCO1, CAMTA2, CBX1, CBX2, CBX4, CBX5, CCNT1, CCNT2, CDC45, CDK1, CDK9, CDT1, CDYL, CEBPB, CENPA, CENPB, CENPF, CHAF1A, CHAF1B, CHD4, CHD7, CHD8, CIC, CITED1, CITED2, CKS2, CLOCK, CRAMP1, CREB3L1, CREBBP, CRTC2, CSNK2B, CTBP2, CTCF, CTNNB1, DDX1, DDX11, DDX5, DHX30, DHX9, DLX1, DLX2, DNAJC2, DNMT1, DNMT3A, DNMT3B, DNTTIP1, E2F4, EBF2, EED, EGFR, EGR1, EGR2, EHMT2, ELK1, ELK4, ENY2, EOMES, EP300, EP400, EPOP, ERCC6, ESR1, EXO1, EZH1, EZH2, FAAP24, FANCM, FEZF2, FLI1, FMR1, FOS, FOSL2, FOXC1, FOXC2, FOXO1, FOXO3, FOXO4, FUS, GABPA, GATA2, GATAD2B, GLI1, GLI2, GLI3, GMNC, GMNN, GPER1, GRHL1, GRHL3, GRWD1, GTF2B, GTF2F1, GTF2H1, H1-0, H3-3A, H3-3B, HCFC1, HDAC1, HDAC2, HDAC3, HDAC4, HDAC5, HDAC7, HES5, HINFP, HIRA, HMGA1, HMGN1, HMGN2, HMGN3, HMGN5, HNRNPC, HNRNPD, HNRNPU, HP1BP3, HR, HSF1, IFT74, ING2, ING5, INSM1, ISL1, JARID2, JDP2, JMJD1C, JUN, KAT2A, KAT2B, KDM1A, KDM3A, KDM3B, KDM4C, KDM4D, KDM5A, KDM6A, KDM6B, KDM8, KLF14, KLF4, KLHDC3, L3MBTL1, LDB1, LEF1, LHX2, LRWD1, MAPK15, MBD2, MBD3, MBD5, MBD6, MCM8, MCM9, MCMBP, MED1, MED12, MEF2A, MEF2C, MEIS1, MEIS3, MEN1, MEOX1, MITF, MLH1, MLH3, MLLT10, MLLT3, MLLT6, MNT, MORC2, MORF4L1, MPHOSPH8, MPO, MRNIP, MSH2, MSH6, MSL1, MTA1, MTA2, MTA3, MTF2, NAP1L2, NAP1L4, NCAPD2, NCAPD3, NCAPH, NCAPH2, NCOA1, NCOA2, NCOA5, NCOA6, NCOR1, NCOR2, NELFE, NEUROD1, NFAT5, NFATC1, NFATC2, NFATC3, NFATC4, NFE2L1, NFIA, NFKB1, NIPBL, NKAP, NKX2-2, NKX6-1, NOC2L, NOC3L, NONO, NOTCH1, NPM1, NPM3, NR5A1, NRL, NSD1, NUCKS1, NUDT21, NUP62, NUP98, NUPR1, OVOL2, PAF1, PATZ1, PAX6, PBRM1, PBX2, PCGF1, PCGF2, PCLAF, PCNA, PELP1, PHF1, PHF13, PHF19, PHF21A, PHF23, PHF8, PKN1, POLA1, POLD1, POLE, POLG, POLQ, POLR1A, POLR2A, POLR2B, POLR3A, POLR3D, POU4F1, POU4F2, PPARG, PPARGC1A, PRDM1, PRDM11, PRDM12, PRDM15, PRDM2, PRDM4, PRDM5, PRDM6, PRDM9, PRIMPOL, PRKAA1, PRKAA2, PRKCB, PRMT6, PWWP2A, PYGO2, RAD17, RAD21, RAD51, RAN, RARA, RBBP4, RBL1, RBL2, RBMX, RBPJ, RBPJL, RCC1, REC8, REL, RELA, RELB, RERE, REST, RING1, RIT2, RNF168, RNF169, RNF2, RNF20, RNF4, RNF8, RUNX2, RUVBL2, RXRA, SAFB, SAP30L, SATB1, SATB2, SETD7, SETDB1, SFPQ, SHMT2, SIN3A, SIN3B, SIRT2, SIRT7, SIX1, SKIL, SLC30A9, SMAD2, SMAD3, SMAD4, SMAD6, SMARCA1, SMARCA2, SMARCA4, SMARCA5, SMARCB1, SMARCC1, SMARCC2, SMARCD1, SMARCD2, SMARCD3, SMARCE1, SMC1A, SMC3, SNAI2, SOX10, SOX14, SOX9, SP3, SREBF1, SRF, SSBP1, SSRP1, STAG1, STAG2, STAG3, STAT1, STAT3, STAT5B, SUPT16H, SUPT5H, SUPT6H, SUV39H1, SUZ12, SVEP1, TADA2A, TADA2B, TAF2, TAL1, TCF7L1, TCF7L2, TDRD3, TFAM, TFAP2B, THRA, THRB, TICRR, TLE4, TNRC18, TOP1, TOP2A, TOP2B, TOX3, TP53, TP63, TPR, TRIM24, TRIM28, TRIM37, TRIM66, TSHZ1, TSHZ2, TSHZ3, TTC5, TTF1, UBE2T, UBTF, UHRF1, UPF1, URI1, USP3, USP51, UTY, UXT, VAX1, VRK1, WAC, WBP2, WDHD1, WDR13, WDR82, WRN, YAP1, ZC3H12A, ZEB1, ZIC2, ZKSCAN3, ZNF274, ZNF354B, ZNF711, ZNHIT1

Column: Table_7.XLSX-C5_MF_-_Down-Unnamed_6
Genes (148): DAP3, KGD4, MRPL1, MRPL10, MRPL11, MRPL12, MRPL13, MRPL14, MRPL15, MRPL16, MRPL17, MRPL18, MRPL19, MRPL2, MRPL20, MRPL21, MRPL22, MRPL23, MRPL24, MRPL27, MRPL28, MRPL3, MRPL30, MRPL32, MRPL33, MRPL34, MRPL35, MRPL36, MRPL37, MRPL4, MRPL41, MRPL42, MRPL43, MRPL46, MRPL47, MRPL49, MRPL51, MRPL52, MRPL54, MRPL55, MRPL57, MRPL9, MRPS11, MRPS12, MRPS14, MRPS15, MRPS16, MRPS17, MRPS18A, MRPS18B, MRPS18C, MRPS2, MRPS21, MRPS22, MRPS23, MRPS24, MRPS25, MRPS30, MRPS31, MRPS33, MRPS34, MRPS35, MRPS5, MRPS6, MRPS7, MRPS9, NDUFA7, RPL10, RPL10A, RPL11, RPL12, RPL13, RPL13A, RPL14, RPL15, RPL17, RPL18, RPL18A, RPL19, RPL21, RPL22, RPL22L1, RPL23, RPL23A, RPL24, RPL26, RPL27, RPL27A, RPL28, RPL29, RPL3, RPL30, RPL31, RPL32, RPL34, RPL35, RPL35A, RPL36, RPL36A, RPL36AL, RPL37, RPL37A, RPL38, RPL39, RPL4, RPL5, RPL7, RPL7A, RPL7L1, RPL8, RPL9, RPLP0, RPLP1, RPLP2, RPS10, RPS11, RPS12, RPS13, RPS14, RPS15, RPS15A, RPS16, RPS17, RPS18, RPS19, RPS2, RPS20, RPS21, RPS23, RPS24, RPS26, RPS27, RPS27A, RPS27L, RPS28, RPS29, RPS3, RPS3A, RPS4Y1, RPS5, RPS6, RPS7, RPS8, RPS9, RPSA, RSL24D1, SRBD1, UBA52

Column: Table_7.XLSX-C5_MF_-_Down-Unnamed_12
Genes (132): ABI3BP, ACAN, AEBP1, AGRN, ASPN, BGN, CD4, CHADL, CHI3L1, COL10A1, COL11A1, COL11A2, COL12A1, COL13A1, COL14A1, COL15A1, COL16A1, COL17A1, COL18A1, COL19A1, COL1A1, COL1A2, COL22A1, COL23A1, COL24A1, COL25A1, COL27A1, COL28A1, COL2A1, COL3A1, COL4A1, COL4A2, COL4A3, COL4A4, COL4A5, COL4A6, COL5A1, COL5A2, COL5A3, COL6A1, COL6A2, COL6A3, COL6A5, COL6A6, COL7A1, COL8A1, COL8A2, COL9A1, COL9A2, COL9A3, COLQ, COMP, CRELD1, CTHRC1, DCN, ECM1, EDIL3, EFEMP1, EFEMP2, ELN, EMILIN1, EMILIN2, FBLN1, FBLN2, FBLN5, FBN1, FBN2, FGL2, FMOD, FN1, FRAS1, HAPLN1, HMCN1, HMCN2, HSPG2, IGFBP7, IMPG1, IMPG2, LAMA1, LAMA2, LAMA3, LAMA4, LAMA5, LAMB1, LAMB2, LAMB3, LAMC1, LAMC2, LTBP1, LTBP2, LTBP4, LUM, MATN1, MATN2, MFAP2, MFAP4, MFAP5, MFGE8, MGP, MMRN2, MUC3A, MUC6, NID1, NID2, NPNT, OGN, OPTC, PCOLCE, PODN, POSTN, PRELP, PRG4, PXDN, SBSPON, SPARC, SPON1, SRPX, SRPX2, TECTA, TGFBI, THBS1, THBS2, THBS3, THSD4, TINAGL1, TNC, TNXB, TUFT1, VCAN, VTN, VWA1, VWF

Column: Table_2.XLSX-Veh-KW-Supplementary_Table_2_Lists_of_up-_and_downregulated_DEGs_in_Veh-K_W_Mem-K_W_KO-M_V_WT-M_V_transcripts
Caption: Lists of top five up- and downregulated genes in Veh-K/W and Mem-K/W transcripts (see **Supplementary Table 2**)  Lists of up- and downregulated DEGs in Veh-K/W, Mem-K/W, KO-M/V, and WT-M/V transcripts  Click here for additional data file
Genes (321): ABCA1, ABCC6, ABCG1, ABHD12B, ABI1, ACAA1, ACSBG1, ADAM8, ADGRE1, AGT, AKT2, ALDH1A1, ALDH6A1, ANKRD12, ANKRD16, ANXA6, AP1B1, APLN, APLNR, AQP4, ARAP3, ARHGAP33, ARHGEF28, ATOSA, BAHCC1, BBLN, BCAP31, BCAS1, BGN, BRD9, C17orf75, C4B, C6orf47, CA11, CA2, CACNA1B, CACNA2D2, CALN1, CALR, CARF, CBX8, CCDC163, CCDC184, CCK, CCL27, CCND1, CDC42EP1, CDKL3, CFAP46, CFP, CIRBP, CLDN5, CLIC4, CLK3, CLN6, CLSPN, CMTM5, CNOT1, CNP, CNTN2, COL1A1, COL1A2, COL26A1, COL3A1, COL4A2, CROCC, CRYAB, CYP11A1, CYS1, DCAF7, DCBLD2, DDX21, DEAF1, DESI1, DLK1, DMTN, DNAJB11, DOCK5, DOK3, DZIP1, EEF2K, EFNB2, EIF1AD, ELP1, EML2, ENG, EPDR1, EPHB1, EPOP, ERBB3, ERMN, ETNPPL, EXD2, EXOC7, FAM193B, FANCM, FBN1, FBXL4, FKBP4, FKBP5, FLNB, FLT1, FMNL1, GADD45A, GALNT15, GALT, GAMT, GHITM, GIPR, GJB1, GJC2, GLMP, GLT8D1, GLTP, GNG11, GPR137B, GRIK4, GSN, HAPLN4, HEATR1, HEXA, HIPK4, HIRA, HNRNPC, HRK, HS3ST2, HSP90B1, HSPA1B, HSPA5, HSPB1, HSPG2, HSPH1, HTR2A, HTR2C, IDI1, IER5, IGF2, IGFBP2, IGFBP6, IGSF1, IGSF9B, IMPG2, INF2, IPO9, ITGA10, ITGB4, ITPR3, JOSD2, KCNIP3, KCNJ10, KLHL11, KLHL40, KLHL7, KMT2E, KRT80, LAMP5, LBHD1, LFNG, LHPP, LMAN2L, LRRC27, LRRCC1, LRRK2, LYNX1, MAG, MANF, MAP6D1, MAPK11, METTL16, MICAL2, MLEC, MOBP, MRM1, MRPL12, MRPS21, MRS2, MSMO1, MT-CO1, MT-CYB, MT-ND1, MTF2, MTTP, MYH7, MYH7B, MYL4, MYOC, NAA35, NEFH, NEFM, NES, NKD1, NPAS3, NRGN, NSDHL, NT5C3B, NXF1, OLIG1, P4HA1, PADI2, PAQR7, PCM1, PCP4, PDIA4, PDIA6, PEG3, PEX6, PFKFB3, PHKA2, PHLDB1, PIGA, PKIA, PLA2G4E, PLA2G7, PLEKHB1, PLOD1, PLP1, PLXNB3, POLRMT, PPP1R37, PRRT1, PTN, QDPR, QTMAN, R3HDM1, R3HDM2, RAB15, RAB7B, RABL6, RANBP17, RASGRF1, RASGRP3, RBM28, RBM3, REV3L, RGCC, RGS16, RGS5, RIMKLB, RIT1, RMND1, RNF170, ROBO3, RPL5, RSPH10B2, RTCA, S1PR5, SCD, SCN3A, SCN5A, SDF2L1, SEMA4A, SEMA7A, SERINC2, SERPINH1, SETD7, SGSM1, SH3RF2, SHANK2, SLC1A6, SLC2A4, SLC5A3, SMYD3, SOD3, SOX18, SPARC, SPHK1, SPRED3, SPTLC2, SREBF1, STAC2, STAG3, STIP1, STMN1, SUCO, SUN1, TAF9, TAGLN3, TBC1D19, TBX3, TENM1, TFRC, THBD, THBS3, THRA, TJAP1, TMEM278, TMEM63A, TNIK, TOMM20, TOMM40L, TOX3, TP53INP2, TPCN2, TRA2A, UBR3, UFM1, UGGT2, UGT8, USP10, USP13, USP21, USP34, UVSSA, VMP1, VWA1, WDFY1, WDFY4, WDR18, WDR6, WFIKKN2, WNT10B, XBP1, XKR4, YLPM1, ZFAND6, ZNF316, ZNF365, ZNF410, ZNF436, ZNF483, ZNHIT1

Column: Table_2.XLSX-Mem-KW-Supplementary_Table_2_Lists_of_up-_and_downregulated_DEGs_in_Veh-K_W_Mem-K_W_KO-M_V_WT-M_V_transcripts
Genes (904): A2M, ABCA5, ABCA8, ABCB9, ABHD12B, ACAA1, ACE, ACOT7, ACOX3, ACR, ACRBP, ACSBG1, ACTA2, ACTR8, ADAM19, ADAM8, ADAMTS18, ADAMTS3, ADAMTS8, ADAMTSL4, ADCY2, ADCYAP1, ADCYAP1R1, ADGRL2, ADRB1, AGMO, AGPAT1, AGPAT4, AGPAT5, AKT2, ALDH1A1, ALDH6A1, AMY2B, ANGPTL2, ANKHD1-EIF4EBP3, ANKRD11, ANKRD16, ANXA3, ANXA5, ANXA6, AP1G2, APBB3, AQP4, ARFIP2, ARGLU1, ARHGAP17, ARHGAP21, ARHGAP6, ARHGDIG, ARHGEF1, ARHGEF10L, ARHGEF28, ARID4B, ARIH2, ARL4D, ARMC9, ARMCX5, ARPP19, ARRDC1, AS3MT, ASAP1, ATF5, ATG4A, ATOH7, ATOSA, ATP11B, ATP13A4, ATP5F1D, ATP5F1E, ATP5MF, ATP6V0A2, ATP6V0B, ATR, ATRNL1, BAG1, BBLN, BBS5, BCAP31, BCAS1, BCLAF1, BGN, BICD2, BLM, BMP1, BRD8, BRF1, BRME1, BRPF3, BSG, BTBD17, BTF3L4, BTG3, C11orf24, C15orf61, C17orf75, C3AR1, C4B, C5orf34, CA10, CA11, CA4, CACNA1B, CACNA1H, CAD, CALCOCO1, CAMKK2, CAP2, CAPN1, CARF, CARM1, CAT, CBX7, CCAR1, CCBE1, CCDC124, CCDC13, CCDC167, CCDC183, CCDC184, CCK, CCL25, CCL27, CCNB2, CCND1, CCSAP, CD200, CD82, CD9, CDC25B, CDC42EP2, CDK18, CDK5R2, CDK5RAP3, CENPF, CEP164, CERT1, CFAP46, CFP, CHCHD10, CHD2, CHDH, CHFR, CHID1, CHN2, CHORDC1, CHRD, CHRDL1, CHST2, CHST3, CIDEB, CIRBP, CKMT1B, CLCC1, CLDN11, CLDN14, CLIC4, CLIP4, CMTM5, CNMD, CNOT1, CNP, CNTN2, CNTNAP1, COA6, COBL, COL11A2, COL15A1, COL24A1, COL26A1, COL4A2, COL5A3, COL9A3, COQ8A, CORO7-PAM16, COX19, COX5A, COX6B1, CPAP, CPEB1, CPEB3, CPNE7, CPNE9, CRACDL, CREB3L2, CRELD1, CRHR1, CRIM1, CRYAB, CRYBG3, CSF2RA, CSTF2, CTDSPL, CWC22, CWC27, CX3CL1, CXXC5, CYB5R4, CYCS, CYP51A1, DAD1, DCBLD1, DCST1, DCST2, DCTN3, DDC, DDX17, DDX50, DEAF1, DESI1, DHCR24, DHCR7, DHRS1, DHRS11, DHRS7B, DHTKD1, DICER1, DIRAS2, DIS3, DLG5, DLK2, DMTN, DNAH14, DNAH9, DNAJA4, DNAJB2, DNAJC15, DNAJC24, DNASE1L2, DOCK6, DOK3, DPP9, DPYSL2, DTD2, DUSP3, DYNLL1, DYRK1A, EBF3, ECHDC1, EDC4, EDN3, EEF1AKMT1, EEF1G, EEF2K, EFCC1, EFHD2, EFNB2, EGR4, EHMT2, EIF2AK2, EIF2AK4, EIF4B, ELAC1, ELN, ELOVL5, ELOVL6, EMC10, EMCN, EML1, EML2, EMP2, ENO1, ENO3, ENPP2, ENPP6, EPB41L4B, EPC2, EPHA10, EPHB1, EPHX2, ERICH3, ESPL1, ETNPPL, ETS2, FA2H, FAAP100, FABP7, FADS1, FAM20A, FAM43A, FAM78A, FBRSL1, FBXL20, FBXO38, FCGRT, FDFT1, FGFBP1, FGFR3, FGGY, FKBP4, FKTN, FLNB, FMNL1, FN1, FN3K, FNDC5, FOSL2, FPGS, GABRD, GABRR2, GADD45A, GAL3ST1, GALNT14, GALNT16, GAMT, GARNL3, GATM, GCFC2, GCNT4, GIPR, GJA1, GJB1, GJC2, GLDC, GLI1, GLTP, GMFB, GMIP, GNA12, GOLGA4, GOLGA7, GOLGA7B, GPD2, GPKOW, GPR137C, GPR17, GPR3, GPR37, GPR37L1, GPRASP2, GPSM1, GPT, GRB10, GREB1L, GRK3, GRM2, GSN, GUF1, HAPLN4, HAUS4, HCFC1R1, HEATR1, HEXA, HEYL, HIRA, HMGB3, HMGCR, HMGCS1, HMGCS2, HNRNPA1, HNRNPC, HNRNPR, HOMER1, HOPX, HR, HRK, HS3ST2, HSDL2, HSPA8, HSPG2, HTR2C, HTR3A, HYOU1, ICAM1, IDH2, IER5, IGFBP2, IGFBP3, IGFBP4, IGFBP5, IGFBP6, IGFBP7, IGSF1, IGSF9B, IL17RA, ILF3, IMPDH1, INA, INF2, INSC, IPO9, IQCB1, IRAK1, IRF7, ITGA1, ITGA10, ITGAD, ITGB4, ITIH2, ITM2A, JADE1, JAM2, JOSD2, KAT6B, KCNA6, KCNC1, KCNG1, KCNG4, KCNJ10, KCNK1, KCNK13, KCNT1, KDM3A, KDSR, KGD4, KIAA2012, KLF13, KLF2, KLHDC7A, KLHDC9, KLHL4, KLHL40, KLHL7, KLK6, KMT2E, KMT5C, KNSTRN, KRT80, KSR1, LAMP5, LAMTOR5, LAS1L, LCAT, LCN2, LCT, LDB1, LDHA, LDLR, LENG8, LGALS4, LGI2, LIME1, LIMS2, LIN54, LIN7B, LIPA, LIX1, LMAN2L, LPAR1, LRRC55, LRRC75A, LRRCC1, LSM11, LUC7L3, LY6E, LYNX1, LZTR1, MAG, MAGT1, MALT1, MAMLD1, MAP1LC3A, MAP3K9, MAP6D1, MAP7, MAPK11, MATN1, MATN2, MAU2, MBOAT1, MBTPS1, MCOLN1, MCTP1, ME1, MED12, MED12L, MED15, METRN, METTL16, MFGE8, MFSD11, MICAL2, MIEN1, MIIP, MKI67, MKKS, MKRN3, MLEC, MLLT10, MMD, MMD2, MMP14, MMP15, MMP17, MOB3B, MOBP, MOG, MORC2, MORN1, MPLKIP, MPV17, MRNIP, MRPL24, MRPL36, MRPS25, MSH3, MT-ATP6, MT3, MTF2, MTMR3, MTRR, MVD, MYH14, MYH7, MYH9, MYL4, MYL9, MYO1D, MYO6, MYOC, MYOM1, NANOS2, NAP1L5, NAV1, NCAN, NCAPD3, NCKAP5, NDST1, NDUFA1, NDUFS8, NEFH, NEFL, NEFM, NFX1, NFYB, NICOL1, NID1, NIN, NKX2-2, NOD1, NOTUM, NPHP3, NPNT, NPR1, NR4A2, NREP, NRGN, NRSN1, NSD1, NSDHL, NT5C3B, NTSR2, NUDT16L1, NUMB, NUP188, NUP93, OCRL, OLFML3, OLIG1, OPHN1, OPN3, OPTN, ORAI2, OSBPL1A, OTOA, OTUB2, OVGP1, PABPN1, PACS2, PADI2, PAMR1, PAN3, PANX2, PAQR4, PAQR7, PCDHA7, PCGF2, PCM1, PCP4, PCSK1, PDIA3, PDIA6, PDLIM1, PDZD2, PEG3, PEPD, PEX6, PGK1, PHB1, PHC1, PHF14, PHKA2, PHYHD1, PIAS3, PIGQ, PIP5K1A, PITPNM1, PKIA, PLA2G3, PLA2G4E, PLA2G7, PLAA, PLCE1, PLCXD2, PLD1, PLD3, PLEKHA1, PLEKHA5, PLEKHO1, PLIN3, PLK2, PLOD1, PLP1, PLTP, PLXNB3, PMS2, PNPT1, POLR2A, POLR3F, POU6F1, PPARD, PPID, PPP1R2, PPP1R3F, PRDX6, PRKCQ, PRPF39, PRR5L, PRRC1, PTBP2, PTGDS, PTN, PVALB, QDPR, RAB3GAP2, RAB7B, RAD18, RALGAPA1, RAMP3, RANBP17, RANGAP1, RAPGEF1, RASGEF1A, RASGRF1, RASGRP2, RASGRP3, RBAK, RBM11, RBM28, RBM3, RBM34, REEP5, RELT, REPIN1, REPS1, REV1, REV3L, RFLNB, RFTN1, RGCC, RGS16, RGS4, RGS5, RGS6, RIOK1, RLBP1, RLF, RMND1, RNF122, RNF170, RNF207, RNPC3, ROBO3, RPE, RPH3A, RPRD2, RPS6KA5, RPS6KB1, RRP12, RSPH10B2, S100B, S1PR1, S1PR5, SAFB, SAMD14, SARDH, SAT1, SAT2, SCAP, SCD, SCG2, SCLY, SCN10A, SCN2B, SCN3A, SCN4B, SDAD1, SEC16A, SEH1L, SELPLG, SEMA4D, SEMA7A, SERINC2, SERPINA3, SERPINH1, SETD5, SETD7, SF3B1, SFXN2, SFXN5, SGIP1, SGMS2, SGPP2, SH3BGRL3, SH3BP1, SHANK2, SHISA4, SHKBP1, SIRT6, SLC12A9, SLC13A3, SLC15A3, SLC20A2, SLC22A23, SLC22A8, SLC24A4, SLC25A16, SLC26A8, SLC29A4, SLC2A4, SLC30A2, SLC35B3, SLC36A4, SLC37A1, SLC44A2, SLC44A5, SLC45A3, SLC46A1, SLC6A6, SLC6A9, SLC7A10, SLC7A14, SLC7A6, SLC9A5, SLC9D1, SLK, SMAD7, SMYD3, SNAPC4, SOD3, SPACA6, SPARC, SPATA31F3, SPATA7, SPEF1, SPR, SQLE, SREBF1, SREBF2, SRF, SRSF11, ST18, ST6GALNAC4, STAC2, STAG1, STARD4, STEAP3, STK32C, STMN1, STX17, STX3, SULF1, SULT1A1, SUMO3, SUN1, SUSD5, SUV39H1, SYN1, SYNGR3, SYNJ2BP, SZT2, TAF1D, TAF9, TALDO1, TANGO2, TAPT1, TARBP2, TBC1D15, TBC1D19, TBC1D2, TBKBP1, TBP, TCAP, TEAD3, TEN1, TESC, TET2, TF, TFAP2B, TFR2, TGFBR3L, THAP3, THBS4, THPO, THRA, THRSP, TIE1, TIMM44, TJAP1, TLK2, TM6SF2, TMA16, TMBIM1, TMEM151B, TMEM165, TMEM254, TMEM278, TMEM33, TMEM50B, TMEM64, TMEM68, TMEM82, TMF1, TNFRSF25, TNIP2, TNNC1, TOMM34, TOMM40L, TOP2B, TOX3, TP53INP2, TPPP, TPPP3, TPT1, TRAF7, TRAFD1, TRAPPC13, TREML2, TRIM36, TRIP12, TRO, TRUB1, TSBP1, TSC1, TSC22D3, TSG101, TSGA10, TSHZ1, TSPAN11, TSPAN12, TSPAN15, TSPAN17, TSPAN7, TSPYL2, TST, TTC9B, TUBA1A, TUBA1B, TUBA4A, TUBB2B, TUBB3, TUBB4A, TUBB4B, TUFM, TXNL4A, UBE2G2, UBR3, UFM1, UGP2, UGT1A6, UGT8, URI1, UROS, USHBP1, USP48, UVSSA, VGLL4, VMP1, VPS11, VRK1, VSIG2, VTI1B, WASHC1, WDR6, WDR90, WFIKKN2, WNT10B, XBP1, XPC, XPO6, XRN1, YIPF3, YLPM1, YWHAH, ZBTB22, ZBTB49, ZC3H11A, ZFAND4, ZFP28, ZGRF1, ZKSCAN2, ZMAT3, ZNF280C, ZNF316, ZNF365, ZNF395, ZNF414, ZNF436, ZNF462, ZNF483, ZNF512B, ZNF687, ZNF777, ZRANB1, ZRANB2

Column: Table_2.XLSX-Overlapping_genes-Supplementary_Table_2_Lists_of_up-_and_downregulated_DEGs_in_Veh-K_W_Mem-K_W_KO-M_V_WT-M_V_transcripts
Genes (168): ABHD12B, ACAA1, ACSBG1, ADAM8, AKT2, ALDH1A1, ALDH6A1, ANKRD16, ANXA6, AQP4, ARHGEF28, ATOSA, BBLN, BCAP31, BCAS1, BGN, C17orf75, C4B, CA11, CACNA1B, CARF, CCDC184, CCK, CCL27, CCND1, CFAP46, CFP, CIRBP, CLIC4, CMTM5, CNOT1, CNP, CNTN2, COL26A1, COL4A2, CRYAB, DEAF1, DESI1, DMTN, DOK3, EEF2K, EFNB2, EML2, EPHB1, ETNPPL, FKBP4, FLNB, FMNL1, GADD45A, GAMT, GIPR, GJB1, GJC2, GLTP, GSN, HAPLN4, HEATR1, HEXA, HIRA, HNRNPC, HRK, HS3ST2, HSPG2, HTR2C, IER5, IGFBP2, IGFBP6, IGSF1, IGSF9B, INF2, IPO9, ITGA10, ITGB4, JOSD2, KCNJ10, KLHL40, KLHL7, KMT2E, KRT80, LAMP5, LMAN2L, LRRCC1, LYNX1, MAG, MAP6D1, MAPK11, METTL16, MICAL2, MLEC, MOBP, MTF2, MYH7, MYL4, MYOC, NEFH, NEFM, NRGN, NSDHL, NT5C3B, OLIG1, PADI2, PAQR7, PCM1, PCP4, PDIA6, PEG3, PEX6, PHKA2, PKIA, PLA2G4E, PLA2G7, PLOD1, PLP1, PLXNB3, PTN, QDPR, RAB7B, RANBP17, RASGRF1, RASGRP3, RBM28, RBM3, REV3L, RGCC, RGS16, RGS5, RMND1, RNF170, ROBO3, RSPH10B2, S1PR5, SCD, SCN3A, SEMA7A, SERINC2, SERPINH1, SETD7, SHANK2, SLC2A4, SMYD3, SOD3, SPARC, SREBF1, STAC2, STMN1, SUN1, TAF9, TBC1D19, THRA, TJAP1, TMEM278, TOMM40L, TOX3, TP53INP2, UBR3, UFM1, UGT8, UVSSA, VMP1, WDR6, WFIKKN2, WNT10B, XBP1, YLPM1, ZNF316, ZNF365, ZNF436, ZNF483

Column: Table_2.XLSX-KO-MV-Supplementary_Table_2_Lists_of_up-_and_downregulated_DEGs_in_Veh-K_W_Mem-K_W_KO-M_V_WT-M_V_transcripts
Genes (14): APAF1, CMTM5, COL9A3, FA2H, LCN2, MATN1, PADI2, PDE6H, PLTP, RIMKLB, SAT1, SRP54, TMBIM1, WNT10B

Column: Table_2.XLSX-WT-MV-Supplementary_Table_2_Lists_of_up-_and_downregulated_DEGs_in_Veh-K_W_Mem-K_W_KO-M_V_WT-M_V_transcripts
Genes (6): COL1A1, HBA2, HBB, MCAM, RBM14, UBA7
